Paper: PMC5548610
Gene lists read by software from the paper's tables and supplementary files (Rummagene). Names were converted to human gene symbols, whatever the organism studied; row order is not kept.

Column: v1.xml-Table_II-Genes
Genes (47): CCR1 CCR2 CD14 CD163 CD1D CD36 CD93 CSF3R CX3CR1 FPR1 HIF1A HLA-DMA HLA-DMB HLA-DOA HLA-DRA HLA-DRB3 ICAM2 ICAM3 ICAM4 ICAM5 IFITM1 IFITM2 IFITM3 IFNG ITGAL LYN LYZ MAFB MNDA MPO MYD88 PLBD1 RARA S100A12 S100A8 S100A9 SIGLEC10 SOD1 SOD2 TLR2 TLR4 TLR5 TLR6 TLR7 TLR8 TNF TREM1

Column: v1.xml-Table_III-5_pppRNA-LyoVec_vs_LyoVec_only
Genes (24): CCL13 CCL20 CCL22 CCL23 CCL24 CCL3 CCL7 CCL8 CCR1 CXCL10 CXCL2 CXCL5 CXCL6 IFNA14 IFNA16 IFNA2 IFNB1 IL18BP IL1A IL1B IL23A IL24 IL3RA IL6

Column: v1.xml-Table_III-Unnamed_2
Genes (26): CCL1 CCL13 CCL2 CCL20 CCL23 CCL24 CCL8 CXCL10 CXCL16 CXCL5 CXCR4 IFNA14 IFNA16 IFNB1 IFNG IL13RA1 IL18BP IL18RAP IL1A IL1B IL23A IL24 IL27 IL36G IL6 IL7R

Column: v1.xml-Table_III-Unnamed_4
Genes (18): CCL1 CCL19 CCL24 CCL8 CCR7 CXCL10 CXCL16 CXCL8 IFNB1 IFNG IL13RA1 IL18BP IL1B IL1RN IL2RA IL3RA IL6 IL6R
